Gene lists read by software from the paper's tables and supplementary files (Rummagene). Names were converted to human gene symbols, whatever the organism studied; row order is not kept.

Genes (6): C3 C4A F3 F7 F8 SLC10A4
Column: Data_Sheet_1.pdf-0-Channels

Paper: PMC11961880
